Gene lists read by software from the paper's tables and supplementary files (Rummagene). Names were converted to human gene symbols, whatever the organism studied; row order is not kept.

Genes (10): F10 F11 F3 F5 ATP5PF F7 F8 F9 F2 F12
Column: biomimetics-10-00717.nxml-Table_5-Function; biomimetics-10-00717.nxml-Table_6-Function

Paper: PMC12650319
